Source: Rummagene, which extracts columns of genes from supplementary tables. Genes are given as human symbols even where the study used another organism, and not in the table's order.

Genes (37): AP2B1, VAMP8, FLOT1, PECAM1, ATP1B3, GPRC5C, MRC1, CLDN1, ITGB1, ATP2B1, RRAS2, CD81, ANO6, ITGAM, SLC16A3, PTGFRN, GNAQ, RP2, NCKAP1, F11R, THY1, TGM1, SLC1A5, CD151, CYRIB, AP2A1, BST1, RHOG, ITGB2, RAP2B, CD82, SLC34A2, STK10, PTPRJ, SLC16A1, BSG, MYADM
Column: JEV2-13-e12420.nxml-TABLE_1-Membraneous

Genes (16): ATP5F1B, ABI1, ARHGDIB, RPL8, STXBP3, CCT3, EPS8L1, ZC3HAV1, GSTO1, CAB39, CNDP2, LTA4H, RPS7, PCMT1, S100A16, RPS26
Column: JEV2-13-e12420.nxml-TABLE_1-Cytosolic

Genes (41): NIBAN2, PARK7, RAC1, GNAS, PLSCR3, LYN, DNAJC5, EPB41, BST2, KRAS, NHERF1, GNA11, RDX, PLSCR1, RHOA, CD59, EGFR, AHCYL1, GNAI1, ILK, RFTN1, ARF6, GNA13, FLOT2, EPB41L2, CYFIP1, TMSB4X, STOM, ADD1, EPB41L3, IPO5, CAPZA2, FOLR2, SMPDL3B, CLIC5, GNAI3, ANXA7, CRIP2, HCK, RAB8A, STXBP2
Column: JEV2-13-e12420.nxml-TABLE_1-Multiple_or_unknown_locations

Genes (351): MAPT, ACTB, CD55, ITGA7, ITGB8, GYPA, H2BC3, COL7A1, ITGA4, AHSG, IL22, CHMP4A, COL4A6, H1-0, COL10A1, MACROH2A2, COL26A1, H2AB2, H2AC7, ITGB4, COL23A1, TUBB8B, BSG, H2AC4, HSPA1A, SDC1, GNGT2, H1-3, H3C8, IL26, H2BC6, ITGB1, GNAZ, GNG13, H1-4, H2AC11, ANXA1, TUBB6, CAV2, H2AL3, CD53, TFR2, GNB4, H2AC18, GNB2, CD37, GNA14, H2AJ, CD63, H2BC4, GP9, COL28A1, COL4A5, GNG14, ANXA7, H3C7, TUBA3C, GNG12, H2AX, GNGT1, TUBB4A, H2AC20, CD82, TUBD1, CD81, ITGA3, MACROH2A1, H4C5, H4C1, IL34, ACTG2, H2AC17, CD9, ANXA3, CYC1, H2BC14, IL37, FGF2, GNG4, H2AC8, COL5A2, H2BC9, COL15A1, CD14, COL24A1, ITGA5, H2AZ2, H2BW1, H2BC5, ITGA9, H3Y2, PDGFA, CHMP1A, GNG10, APP, IL33, COL9A3, IL16, COL8A2, TUBA1A, IL7, COL17A1, EHD3, MFGE8, TUBB, CHMP3, SDC2, ITGB2, GNAI1, H2AB1, ADAM10, COL5A3, CXCL8, LMNA, COL13A1, H4C9, H1-5, FLOT1, ACTC1, CD247, H2BK1, H2AC6, GNAS, TUBG1, TUBA1C, CAV1, SDC4, CD59, ITGA8, FN1, H2BC26, COL27A1, IL2, GNB5, CHMP2A, EPCAM, GNA15, IL13, HSP90AB1, H3C4, GNB1, H4C14, CENPA, H1-7, PDCD6IP, IL25, H4C4, ABCC1, H3C13, IL4, GNAO1, COL5A1, GNG3, ITGB6, ITGA2, H4C3, GOLGA2, TXLNA, IFNG, TUBA4A, TGFB1, COL25A1, PDGFB, APOA2, H2AC14, CD3G, SDCBP, FLOT2, H2AP, IL20, COL1A2, COL4A1, ITGA1, H2BC7, IL31, ITGA10, IL21, H3C10, COL8A1, ACTG1, GNAQ, APOA1, GNAT1, H1-8, TUBB1, THY1, HSP90B1, PTPRC, H2BC8, H3C6, H2BC1, IL24, H2AC13, CHMP6, COL9A2, VEGFA, IL3, COL6A5, H2BC10, KRT18, HSPA8, ACTA2, TUBB2A, IMMT, TSPAN8, ATG9A, COL18A1, CANX, GNG11, GNB3, ANXA9, TUBB3, COL3A1, TUBB2B, TUBB4B, EHD2, IL9, ITGA6, H3C11, H2AC21, EHD4, H2AC19, CD3E, H4C8, GNG8, GNAI3, ANXA8, H4C6, H4C16, H2AC16, H2BC15, COL14A1, IL32, ITGA11, H3C1, H2BC12, COL4A3, H4C11, SHH, TUBA3D, IL1A, COL12A1, PDGFC, H2AZ1, ITGB7, COL6A1, GNAI2, COL20A1, H2BC18, TUBA1B, IL19, H2AC12, CHMP5, IL17A, H2AC1, H4C7, IL18, ARF6, EHD1, TGFB2, CHMP4B, CHMP4C, CD5L, COL16A1, H2BC12L, H2AC15, COL22A1, SDC3, COL1A1, COL6A6, TSG101, COL11A2, IL6, GNG5, ANXA5, NT5E, TUBB8, ANXA6, GNAL, GNAT3, CHMP2B, PECAM1, ITGB3, COL19A1, ALB, HSPA5, H3C15, TUBA3E, IL5, H4C2, ANXA4, H2BC11, IL11, GNG2, TOMM20, H4C13, ANXA13, IL27, IL15, H1-10, H1-2, LGALS3BP, CD3D, GAPDH, COL21A1, COL6A3, H2AB3, UMOD, H2BW2, IL10, GNA11, ANXA2, H3-3A, IFNL1, H2BC17, H3-3B, COL4A4, H1-1, H3C14, H2BC21, CD47, COL2A1, COL6A2, RHOA, H3-7, H4C15, TUBA8, H3C3, CAV3, COL9A1, CHMP1B, H3-5, COL11A1, H3-4, H3Y1, H4C12, APOB, H3C12, H2BC13, GNG7, ITGB5, ERBB2, EGF, H3C2, ACTA1, ANXA11, H1-6, GNAT2, PDGFD, FGF1, H2AC25
Column: JEV2-13-e12420-s005.xlsx-Suppl_Table_3-Gene_name

Genes (2393): SPR, VPS13A, PCYOX1, SARM1, FTH1, GLIPR2, POGLUT3, HOMER3, CLDN3, PACSIN2, SNRPE, CPNE3, FLII, TTC7B, TIGAR, UQCRC2, STEAP2, CGN, B4GALT1, PTPRCAP, ENDOD1, PABPC4, LILRB3, ROR1, PTPRC, TPD52, LCP1, MTDH, HYCC1, ANXA3, S100A8, HSP90B1, SLC11A2, OLFM4, C16orf46, GYPC, LIN7C, EEF2, NOTCH2, PLEC, TNFAIP2, BPI, TYK2, RAC2, RNF14, ARFIP1, PDIA3, SH3GL1, SERPINE1, MTOR, RDH14, RPLP1, GOLPH3, DBNL, DIAPH1, SERINC5, EFR3A, EMILIN1, GBP1, ADAR, EPHB2, RNASE3, S100A10, ARPC2, CANX, DECR1, PLCD3, AGPS, FRK, NUTF2, MARCKS, CD47, TPD52L2, CD37, AOC3, NHERF1, FERMT2, DDB1, RO60, SELPLG, NONO, PRXL2A, VAMP2, CTTN, RBM14, VDAC2, RBP1, FLRT3, FAM20B, TTYH3, SLC7A2, DPM3, GMFB, TXNL1, ALPL, MYDGF, PIGR, ANXA4, KALRN, ARHGAP44, CD3E, HTRA1, EVA1B, ORMDL1, HYOU1, IMMT, RAB21, UBA6, ITGA6, RHAG, FLNB, GALK1, INF2, ELOC, C5orf47, BCAP31, TJP2, LYPLA2, BPNT1, IKBIP, GFPT1, LAMP2, RUVBL1, SDCBP, RBM39, CFHR5, C1QBP, CYFIP1, SRGN, CFP, SHMT1, GIPC2, GPRC5A, ERMP1, RPS4X, VAMP7, AP2A1, CERS2, NACA, EIF3E, ME2, PIGS, RHOC, PALS1, AIMP1, TYMP, SPARC, CYB561D2, CD276, WLS, RPL4, GSTK1, PTPN23, MAN2A1, TTC7A, PANX1, EIF3M, TLN2, ATP6V1G1, ASPH, GLO1, SLC39A14, CASP14, F10, POR, SLC3A2, HLA-C, PFDN5, MACF1, WAS, F11, SEC61G, GPD2, COL5A1, LRBA, ACLY, GRHPR, RPN2, LRP1, SEPTIN7, LACTB2, TM9SF2, IARS1, TGOLN2, TXNDC12, SLC2A5, ACO1, GTF2I, ACAT1, NIBAN1, MNDA, DNASE1L1, PTGES3, COL11A1, PSMD10, CTSA, RPS14, IPO9, DDX39B, PPFIBP1, PITPNA, LAMP5, SLC35F2, PAK2, PSMA1, RHBDD2, ARG1, LY6G6C, SULT1A1, GOLGA2, TMEM165, CD2AP, SAE1, MINK1, GET3, DHCR7, GCA, CCL18, ERC1, PSMD2, COL14A1, SCAMP1, PTTG1IP, HGS, PAFAH1B2, ELOB, HAPLN1, EMC1, BLTP3A, FGR, TPP2, SF3A1, ARHGEF1, TBC1D10A, ABCC11, ANO6, HNRNPD, HLA-DRB1, TAPBPL, YBX3, CLEC4M, CD46, PURA, SLC29A1, AHCYL1, ATP1B1, SCFD1, RPL11, SAMM50, ATP5F1C, AP1B1, PODXL2, WASHC4, PTBP1, ACTL6A, ZMPSTE24, LRSAM1, IFITM3, BST2, PDIA4, RETREG3, CYBA, PRKAR2A, HSPA6, MOXD1, VPS4B, DLG3, HPN, ARL8B, WDR82, SCRN1, ARF4, RAB5C, AK1, NIT2, ERO1A, PA2G4, FHL1, MAP2K2, ICAM3, DYNLRB1, PIP4K2A, EBP, TRIM47, LGALS8, ETFA, CXADR, MUC5AC, MBLAC2, PSAP, ACP2, PALM2AKAP2, HM13, NPTN, CTNNB1, SNRNP200, SEPTIN10, ESD, STX2, RPS6KA1, WDR81, LIMS1, RPS5, OLFML3, BCR, ARHGDIA, LAMB2, NHERF2, PARP9, SLC16A1, DTX3L, IRAK1BP1, LASP1, TSPAN6, GFUS, TMSB10, SLC40A1, CPPED1, CDC50A, RPL35A, SLC4A1, BANF1, BPIFB1, GNG10, MSN, RTN4, LMAN2L, GGT1, MYH9, PLIN3, MAPK1, PSMB2, FASTKD3, SYTL2, TSG101, NUDT21, HLA-DRA, STK26, VTI1B, RPS26, SLC27A6, TUBB3, BID, FOLR3, CNPY3, IL4I1, ELMO1, CZIB, PXDN, HFE, ABHD16A, XPNPEP1, CAP1, DERL1, HNRNPA3, DLD, FMO1, ACADVL, S100A2, GBF1, RAB5A, VPS26A, RHOG, SMPDL3B, TUBGCP2, STX11, ANXA5, RAB11B, CRTAP, TIMM50, CD48, RPL22, PSENEN, ATP8B1, LMAN2, EPS15L1, SRGAP2, RDH11, RUFY1, TM4SF4, H3C1, DDAH1, IFI30, CHUK, UBE2M, DNAJB1, EIF6, RPS2, CAB39, PTGFRN, UGDH, ITCH, CILP, ERBB2, HMGB2, BTN3A3, SPCS3, MAP2K4, ATG9A, ADD1, CEACAM8, SLC4A2, COL4A1, CHP1, NSFL1C, NEO1, TUBA1A, LPCAT2, TMED4, CSNK1G1, STK38, PDCD10, HAS1, FYN, COX4I1, DNAJC10, SEH1L, LPCAT1, RPL36AL, HLA-DQB1, ERAP1, DOK2, HLA-DRB3, PRAF2, RPS12, STXBP3, ITPA, AGFG1, VCP, MELTF, HSPA8, STXBP1, LMBRD1, ESPN, SEPTIN9, HSD17B12, CORO1C, ENO1, GPC4, CNPY2, ALDH1A2, ERH, DAB2, CRK, LPP, CLIC5, DPP3, SDCBP2, NF2, SLC33A1, GBP5, SDC4, RAB9A, CLTC, HACD3, EEF1E1, HMCN1, TAX1BP3, DAAM1, GLRX3, SCARB2, PNP, CTSG, SNX17, NUCLEOLIN, MPZL1, MX1, RAB31, PRPF8, RPS9, OAT, CNIH4, CUL3, LAMP1, GMPPA, TAPBP, TOMM40, TMEM198, POLR2B, RAB12, ITGB6, LRRN4, EIF4G1, KDR, NCAM1, GOLIM4, PSMB4, ERAP2, PYGL, CNOT12, TBC1D10B, ANXA8L1, NID2, SPTLC2, CA1, SLC75A1, LXN, CD99, RPL5, RPS11, TARS1, DBN1, DYNC2H1, PTX3, PEBP1, COL6A1, SAMHD1, HSPB6, TMCO1, EPS8, RAB6C, TKT, ELMO2, EIF2AK2, PGAM1, NPM1, TWF1, RGS19, MYADM, PLXNB1, CYBRD1, PEA15, ATP5MF, MYOF, IER3IP1, PARVA, CD81, SLC35E1, SRC, MTPN, AIMP2, ATP11A, API5, FXYD3, DEGS1, BST1, MACROH2A1, PDIA6, ABI1, NCKAP1, NIBAN2, FCN1, AP1G1, CEACAM6, HSD17B11, ATXN10, CRIP1, LILRB2, COPZ1, COPS6, CRIP2, HLA-G, PURB, MYH10, LIPE, LAMTOR1, SERINC2, SLC9A9, CLIC4, SSB, SLC39A6, SLC34A2, PACSIN3, TMX3, VPS45, SLC38A2, RHCE, ALDH1A1, EIF3L, DYNC1LI1, INPP5A, VKORC1L1, ADAM10, GPX8, MROH1, SNU13, SLC7A7, CALHM6, ALPP, ANKFY1, RPL30, EEF1A2, GLG1, FCGR3B, MANF, ENG, WDR1, DIPK2A, CD2, PREB, COPG1, FAM3C, HNRNPL, CAVIN2, TGFB1, ATP6V1A, COPB2, MEST, UBE2L6, RSU1, ENPP4, ACSF2, CAVIN1, APOBEC3C, GIMAP1, LRPAP1, C3AR1, ITGA5, TMEM205, SACM1L, LDHB, SND1, CAST, TPP1, WDFY1, FKBP2, SCCPDH, ARPC1B, FAM114A2, CNN2, MPDZ, ERGIC2, HSPE1, COMMD8, RPL23A, SSR4, FLVCR2, CD200, CNN3, CCT3, SLC27A4, MACROH2A2, NASP, DYNLT1, TNPO1, NDFIP1, HS2ST1, XRCC5, SERPINB1, ARF1, SLC4A7, DPYS, DEFA3, HSD17B10, FLNA, BROX, RPL38, PTPRG, UGP2, SFN, ILF2, ARHGDIB, NAPRT, IGF2BP2, SPTBN2, PGK1, GBA1, DCXR, NME1, NAP1L4, CIB1, CYBC1, ACAP2, PPA2, TMED5, CDCP1, H2AC18, CCT7, NDRG2, ADRM1, CTSB, ADAM9, TSPAN9, QARS1, CAT, ECHS1, BET1, SCAMP2, ATL2, LMAN1, TGM3, CYP7B1, TUBB, RTN3, GARS1, CYRIB, MYH2, TMEM192, FCGR2A, FOLR1, VAPA, USP12, LAS1L, RHEB, ADA, GAPVD1, TSN, VBP1, CAPZA2, CLPTM1L, NPR1, NT5E, ABCB1, TMC4, IMPA1, COL15A1, ATL3, CUTA, RIC8A, LSR, PECAM1, NAXE, NPEPPS, RHOF, FBLN2, RPS17, SAA2, FOLR2, NNT, IDH1, MT-CO3, NPC2, RPS6KA3, CST3, CAND1, GSTO1, UPK3BL1, VAMP8, TRIM23, SLK, PDLIM5, SERPINB6, CAV1, GPC6, ESYT2, ATP5F1A, RDH10, JAK1, RPS21, PLSCR3, DDT, RPL15, H3-3A, DAD1, ACTR1A, KDELR2, NDUFV1, SLC9A1, PROM2, ARHGEF7, GLUD1, PGRMC2, TLR2, RAP1A, UBXN6, TUBB8, SLC28A3, SLC43A2, FCGRT, DDX3X, ADH5, GSDME, ALDH3A2, CHMP3, HSPA9, ANK2, PSMC3, RAB34, HLA-B, TBXAS1, CDC42EP1, CRKL, CSRP1, DHRS4, CKAP4, CD82, VAMP3, HSD17B6, PPP3CA, TM9SF3, CNDP2, IFIT3, CD180, GPAA1, RAP2C, ITGAL, DHRS7, SEC13, MOGS, GALNT2, SLPI, FIS1, DGAT1, NUCB1, SMIM22, YWHAG, CRYZ, CUL7, GSTT1, ALDH7A1, ARL6IP1, ATP2B4, TACSTD2, SYVN1, LST1, AIDA, ACTR1B, RARS1, RAP2B, TUFM, AP2B1, DDOST, PLXNA4, UBE2L3, PTP4A2, SLC7A5, TPSB2, ARL3, PLEK2, DYSF, BASP1, PLS1, FYCO1, P4HA1, ARPC4, PATJ, USO1, COL12A1, NDUFA12, CTSD, LILRB4, C1orf116, PLOD2, TLNRD1, GRB2, PLSCR4, PAK4, HLA-DRB5, CMYA5, MFGE8, MYL1, MARCHF5, ADPGK, EPHB4, LTA4H, CFL2, HNRNPM, NUMA1, CAPZB, LAMB3, TNC, RPS27A, EPHB3, GNAO1, PARD6B, PEX11B, PSMD4, DNAJB11, EEF1A1, PAFAH1B1, GALE, COPS3, CLGN, FERMT3, PFKP, CPT1A, CALR, LHFPL2, MMRN1, SIGLEC7, ITGA3, SEC22B, SF3B3, STX3, EEF1B2, STXBP2, MIF, CAPNS1, CD8A, REEP5, HLA-E, CYRIA, GJA1, CSTB, CNOT1, ALDH3B1, HNRNPF, TXNIP, DCN, DMTN, SF3B1, PRSS8, INPP4B, BCHE, BAIAP2, TOM1, CBR1, GNA13, PCNA, FN3KRP, MX2, CALB2, SORT1, JAGN1, NAPG, CLTA, GPSM3, ACSL1, BCAM, ERGIC3, ATP6V1E1, TLN1, KCNAB2, PGLYRP1, TMEM109, FAP, WARS1, SIRPA, CISD1, FKBP15, CEMIP, ATP6V1C1, FETUB, DDX17, ADAMDEC1, SPOCK2, PSMC2, SNRPD1, PCBP1, CA12, EIF4A2, SKIC8, HK3, ADSL, RPL26, PRKACG, CPT2, EIF2S3, PROCR, MYL9, PRKAR1A, LGALS1, MRGPRF, COL5A2, SLC25A13, SEC11A, SEL1L, VDAC3, PSME1, RHOB, MYL12B, PTGS1, AP2M1, PTPRS, OSTC, CHID1, EIF3B, RAB10, TMEM43, ELOVL1, DHCR24, TAGLN, PLOD3, GALNT7, YWHAQ, EVI2B, PLXNB2, KPNA6, EIF5B, VPS35, TPR, LIMA1, GPX4, EHD1, FABP5, YES1, PPP5C, PGD, MYO1G, CCNY, SEC31A, DHX9, ISG15, RAP1B, MYO1C, PTPRJ, FAM162A, NEDD4L, DLST, HEG1, CMPK1, XPO7, SORD, RPL13A, CLDN11, PPME1, SERPINH1, TPI1, MAOA, NDUFB9, PKN2, MFAP4, FZD1, PICALM, CDH11, GALM, F11R, APRT, GOLGA5, PFN1, TAGLN2, GRK6, ALG3, CD68, GNB2, ANXA2, ASAH1, IGF2R, NAP1L1, SEPTIN8, MSLN, GPM6A, VPS53, HIBADH, GYS1, PLAA, MYH14, NANS, CHMP4A, ACSL4, TRAM1, ENPP1, CDH3, PLCD1, CLCC1, PLBD1, CDK16, MVP, C16orf54, PDCD6, SEC63, AXL, FMNL2, TUBAL3, ACO2, CD55, OAS3, RAB2B, PRPF19, MPP7, CELF2, C5AR1, ACSL5, RANBP1, LYPD1, TIMP1, SLC30A7, SLC16A3, GOT1, VPS29, GMFG, FHL2, TMEM33, CARMIL1, HNRNPH2, ITGA2, SEC61B, RAB5B, PLCB1, LRRC25, YKT6, PSMC4, NDRG3, RAB23, PSMA7, ARPC5L, ABHD12, CD58, MYO1B, CPNE2, COPS5, RAB1B, MVB12A, HLA-DQA1, EPB41, DLAT, YARS1, SLC25A3, NOMO1, HMOX1, MYH7, COMT, PLS3, BCAT1, ZYX, VIM, CTDSP1, TSKU, F13A1, PGM2, RHPN2, ITGB8, TMED7, MARCKSL1, SPTB, ERLIN1, UPK3B, SH3BGRL, TMBIM1, PALM, S100A4, DNPH1, PRKCSH, ANTXR2, TUBB4B, BET1L, ILK, RPL29, SHISA4, PGLS, ARHGAP18, SFPQ, GNA14, TRADD, GNPDA1, SMIM1, CSNK2B, CHMP5, GPHRB, PSMC1, APPL1, HSPA4, ITGA2B, LYZ, ATP6V0C, NINJ1, ABCB6, NIF3L1, ARMCX1, AARS1, CACNA2D2, RNPEP, ANXA13, PSMB10, VARS1, GIPC1, AZU1, VCAN, SRGAP1, TSPAN4, UBA1, LOX, IPO4, MAPKAP1, ORMDL3, PACS1, FLNC, EPS8L2, DCPS, NSF, TOM1L1, RPL7, RPL19, BAG6, TUBB6, MSR1, PLLP, PGRMC1, CNRIP1, MYO1F, GNAI2, CDC42SE2, CCDC47, PTGDS, TMOD1, SPINT2, RTCB, CD33, PPT1, ATP5F1B, DPYSL2, MT2A, IMPDH2, FKBP4, CYSTM1, BDH2, TCP1, GOSR2, S100A13, APBB1IP, APOL2, FAM114A1, FAS, COL1A2, PRTN3, LEPROT, LTB4R, ASS1, FCGR1A, ATP11C, SIK3, BAIAP2L1, EIF2S2, ACKR1, RPL18, EPB41L2, IL1R1, ANXA1, RPL17, RPA3, ATG3, UBE2N, SPTBN1, CD9, ATP5PO, TNFAIP8, CLIC1, TOMM22, F5, SLC1A5, RPL23, CALU, ATP6AP1, MFN1, COPG2, EGFR, SFXN1, PLPP1, MAN2B1, SMPD3, TUBB4A, ACAA2, ALOX15, RAB25, DYNC1H1, VANGL1, VWA1, DPYSL3, CYBB, HVCN1, RPL35, PSMD12, MDH2, STX5, LAMTOR4, RPS20, PTGR1, ADGRE5, NDUFA10, HSPB1, DNAJC5, RPL21, LRRC1, THBS1, CLDN6, EPS8L1, TMEM67, SAR1A, PTGIS, STX7, NCCRP1, SLC27A1, TPBG, BABAM2, TBC1D2B, LYN, ST13, VAPB, H2BC3, PSEN1, RAB35, RRBP1, ICAM1, EMILIN2, NDUFS3, CEACAM1, RPL14, RAB3GAP2, CUL1, IL1RAP, ERP44, RPL6, STRADB, CAPN1, ST14, CES1, RARRES2, CPNE1, HK1, LGALS3, UGGT1, FAM20C, RUSF1, RDX, LRATD2, AGTRAP, CDIPT, CCT6A, CUL5, UROD, PTRH2, PLXNA1, NCEH1, BLVRA, SPCS2, ALOX5, OSTF1, HSPD1, HNRNPA0, GNAQ, MGST2, CAPN2, STOM, ITPR2, PDCD4, PDGFRA, GSPT1, STX8, HNRNPU, KDELR1, SLC25A24, AQP5, GAK, USP9X, ISLR, PPP1R12A, PRDX5, CMAS, STEAP1, CLINT1, ANO10, PPP2CA, PSMD6, LAMTOR3, PPIB, KIAA2013, ABI3, CYB5R3, CYP2S1, ANGPTL2, AHSA1, APEH, EIF5A, LBR, FAM120A, IGFBP7, MUC16, CYC1, SH3BGRL3, YWHAE, CD300A, PSMF1, GSTP1, ANXA6, B3GAT3, PLAC8, GIT2, CROCC, PTPRE, ARF5, COPE, KLK6, TSPO, KPNB1, CKB, CYFIP2, VTA1, RAD23B, TWF2, ALG1, ALDH9A1, AHNAK2, PRPS1, RPL37A, ADAM17, ACTR3, SHMT2, COMMD9, RPS6, IGF2BP3, RPL18A, GPRC5C, VCL, PLEK, SLC44A2, EIF3F, ACE, ACTN1, EPHX1, EFHD2, AKAP12, LRRC47, DPP6, PPP1CA, UPK1B, ARPC1A, GALNT1, IDH2, THBS3, HMOX2, SET, RRAS2, NME2, CAPZA1, PRKDC, RAB2A, AQP1, HLA-F, LSP1, VTCN1, MST1, SEC23B, HNRNPH1, FCN2, PVR, LYPD2, SLC30A1, LSM2, ERLIN2, RPL3, FARSB, SNX12, SPTLC1, IFI27, BCAP29, CLDN7, TPM3, H3-7, PGM1, SERPINB2, TECR, NMT1, SEPTIN11, PILRA, MANBA, MAPRE1, PARP4, SMC3, HARS1, PTPN13, VKORC1, SEC62, ANPEP, AHNAK, SQOR, PDGFRB, ITGB3, CD84, PDCD6IP, RPS10, SLC26A2, GNB4, GIT1, PLAUR, PSMB3, UCHL1, CD63, PSMD8, RACK1, ATP5PB, GNAS, MOB1B, CRB2, S100A7, ERG28, STAT3, TM9SF1, APP, SIGLEC1, PSMA3, TRIP10, OCIAD1, CSE1L, DOCK9, UBR1, RPL8, DDX1, RNH1, MBP, FBL, SEZ6L2, ATP6V1B2, CDC42BPB, ARPC5, FSTL1, SCP2, SNX3, LAMA3, NDUFA9, RPS13, DMBT1, ACSL3, PCBP2, PSMD3, C1QTNF3, PLAT, SEC24C, TRIP6, FUS, TMX4, SULT1A3, RHOA, ABCB11, CLASP1, CD109, PDIA5, PLP2, ROCK2, MXRA5, GPC1, TMOD3, CAD, ABI2, GCN1, ODR4, PFKM, CASQ1, DPEP3, RPS24, KRAS, RPS15A, DNAJC13, COTL1, ENO2, ITM2B, MYO18A, PON2, ITGB2, STRAP, DDX20, SLC25A6, SLC8A1, PDLIM1, MDH1, RPL9, TPT1, PLIN4, MBOAT7, SNAP23, POFUT2, PLCB4, PSMB9, TUBA1C, YWHAH, CD74, SNX2, GPD1, MAGT1, TPM4, VPS25, GSR, CFL1, HCK, MAP1B, PSMD5, EIF3I, TOMM70, EXOC4, RNF170, GRN, G6PD, CA2, SPTAN1, MUC4, PARK7, SELENOT, EPS15, STING1, SEC23A, TTN, FKBP11, USP5, SF3B4, PSME2, HACL2, ITGAV, CDH1, PUF60, RAB6A, LRRC59, PSMD11, MT-CO2, PYCARD, TOLLIP, AP2S1, CD34, GNG5, MRC1, MPP1, RUVBL2, ALDOC, KRIT1, XRCC6, DCTN2, RAB8B, DERL3, KPNA4, RAB18, MEAK7, LRPPRC, FCER1G, DARS1, PRKCD, ACP3, HADHA, SNRPB, CCT8, PIGT, GFPT2, AFDN, TMBIM6, CFHR2, DERA, MESD, PRDX3, PREP, CALD1, AGK, TUBA1B, PHB1, FCGR3A, TMPPE, SBSN, ARPC3, EIF3G, GNB1, HACD2, CD209, ETFDH, PSMA4, HRNR, CCDC134, SEC61A1, SEC16A, SRSF3, GNA11, ALDH2, RANBP2, ACTBL2, CAV2, BSG, ARHGAP1, PDXK, PTPRF, ATP6V1H, RFTN1, TMED2, GGT5, HLA-DQA2, ATP2A1, SYPL1, PTMS, CCAR2, VPS28, AKR1A1, ATP13A1, CAPG, RAB7A, NNMT, MAOB, HCLS1, CISD2, WASF2, ACOT9, RPS3A, HNRNPK, PPP2R1A, PPP6R1, MZB1, MATR3, RPL32, LPCAT3, SFRP1, IFI35, GPX7, FBXO2, ABCE1, CD40, TAP1, RALA, LTF, BLMH, WASHC2C, SLC2A3, MAPK3, SRPRB, ERP29, RPS28, UPF1, ISOC1, CCM2, RPS27, BRI3BP, COLEC12, GART, WDR91, TMED1, P3H1, GLUL, ACTN4, ANP32B, GPI, HLA-DPA1, SLC2A1, HPRT1, SPNS2, OGN, EIF2B2, ZNRD2, RPS29, AIF1, CACNA2D1, LDHA, COL6A3, RPL7A, EIF2S1, PROM1, ADSS2, HLA-A, EMB, KIRREL1, RPL27, TEX10, TUBB2B, OAS2, S100A14, PRDX2, FSCN1, ETFB, PRDX4, EIF3D, GLTP, SLC27A3, VASP, ACY1, EIF4G2, PHGDH, SH3GLB1, SOD2, CD59, TMT1A, C11orf52, FIBP, HSPA1A, UBE2V1, FBP1, STT3A, ERLEC1, CCNYL1, PRKCB, KCTD12, AP1S1, YIPF2, NCSTN, PLOD1, BRK1, COL6A2, HUWE1, FBN1, PRELP, RIGI, ANXA8, MGST1, RPL10A, SPCS1, PRG2, PFN2, PIP, GOLM1, SDHB, UAP1, RAC1, MPO, TENM3, RPS3, PLSCR1, CORO1B, GNAI3, CSNK2A1, MAL2, PLPP3, PCDH12, MTHFD1, DPP4, GOLGB1, UQCRFS1, GPR156, ADH1B, TXNDC5, SPPL2A, IL18, CDC37, PPL, ZFPL1, EEIG2, TKFC, PKHD1L1, SEC24B, PSMB8, CCT5, ATP2A3, ALDH16A1, POFUT1, M6PR, MGST3, PMM2, WDR18, SEC23IP, RBX1, SELENOP, TMEM119, GYG1, ANK1, DPM1, AP2A2, PRKCA, STX18, HNRNPA1, TFG, DNM2, P4HA2, GPRC5B, CRYAB, RPLP0, VWF, TMEM87A, VAT1, PTPA, CNP, ITGAM, H2AX, RRAS, ERGIC1, SLC39A7, EIF3H, ITGB4, SDHC, ALG2, GSTM2, RCN1, RAP2A, IGSF8, OXSR1, PSMD13, CTNNA2, PELP1, IL6ST, DOCK2, THOC2, STAB1, SSR1, RAB14, NRAS, RER1, CD248, EPB41L1, KLC1, ATP1A1, EFNB1, LAMA5, LILRB1, SLC25A5, GSTZ1, PEF1, DYNC1I2, SPP2, ROR2, EEF1D, RPA1, UQCRC1, POGLUT1, STK10, TFRC, ATP6AP2, MAN1B1, ARL6IP5, TBCA, KHDRBS1, MBL2, ARAF, B2M, S100P, ARHGAP17, KIF23, ALPG, ABCA8, STAT2, LNPEP, NUCB2, ALDH1A3, LSAMP, CD38, CLEC2D, SYK, BUB3, SEPTIN6, THY1, MTCH2, CD151, VPS37C, FARP1, ITGB5, AP3B1, SELENBP1, SFXN3, CLDN1, CYB5B, EXTL2, PODXL, PRKCI, VNN2, TJP1, RPS25, SERPINE2, CCT4, UBA7, EZR, CD36, NCKAP1L, PFKL, KARS1, RAB7B, GPX1, HDLBP, IQGAP2, FKBP1A, TMX1, SQSTM1, AGRN, LCK, THOC6, CHMP2A, AKR7A2, FABP4, CADM3, RAB1A, NOP58, CMTM6, TSPAN14, SNX18, THBS2, RAB6B, ELANE, NPR2, S100A11, VPS36, RSPRY1, EEA1, DNPEP, RCN2, RAB11FIP4, GNAI1, FLRT2, C12orf75, MMP9, P4HB, HADHB, MIA3, ECE1, SUCLG2, STK24, SNRPD3, SUGT1, MAP2K1, CTPS1, PLA2G2A, KDSR, EPRS1, SUSD2, MFAP2, ECH1, MLEC, SDHA, RPS18, SLC15A2, PHPT1, SDF4, MUC5B, HMGB1, GPX3, ATP6V1D, TYROBP, CAPN5, EMC3, ITGAX, CCT2, GANAB, SGPL1, CDH2, TPPP3, SYNCRIP, NOTCH1, MCAM, ITGB1BP1, CXCL12, DYNLL1, ASNS, COPA, PIP4K2C, SNX6, QDPR, COPB1, ITPR3, MAN1A1, TGM1, PLCB3, RP2, ATP1B3, RAB22A, ABHD14B, IQGAP1, DDAH2, SLC25A11, H4C1, MRAS, VSIG4, EIF4A3, DAGLB, SMS, RALB, ARRDC1, PPP1R7, TAOK1, DCTN1, CLPTM1, TM9SF4, FDPS, RPS23, ALCAM, MYL6, SKP1, STAM2, HEBP1, EIF3K, MUC1, GSTM3, L1CAM, EEF1G, DDRGK1, NAGK, SNAPIN, LARS1, TSPAN1, TMEM87B, ESYT1, S100A16, VPS13C, EPPK1, CLDND1, EPB42, ARL1, PITPNB, FCGR2B, ATP2A2, BTD, TMEM167A, MRC2, TMEM97, ITLN1, COXFA4, PYGB, GAS1, WFS1, ATP5PD, KEL, RPLP2, PBXIP1, AP1M1, RPS16, NPEPL1, AOX1, ADGRG2, MTAP, GNG12, PYCR3, CETP, CTNND1, SELENOF, PAFAH1B3, GOLGA7, NDUFS2, PRNP, TAP2, PRDX1, SUMF2, SLC25A1, UQCRB, PRMT5, FH, ACP1, SEPTIN2, UTRN, RPSA, WASHC5, PSMA6, GUSB, ZC3HAV1, OGDH, KIF13B, PPP1CB, ABCC1, ANXA7, SERPINB9, ANKRD28, FGL2, PCMT1, HSPH1, HNRNPDL, RPS15, GOLGA3, DIP2B, CAMK2D, VPS37B, PAICS, MYO6, SEC24D, GNG2, SSBP1, ITGA4, IPO7, STEAP3, TMEM63A, APMAP, SLC39A8, PTPN6, LAMA4, MMP2, KIF5B, PHB2, GYPA, PLEKHO2, TXNRD1, RPL28, MAPK1IP1L, C2CD5, GGCT, NDUFA13, TUBA4A, RPS19, CBX3, STEAP4, SNX5, PPA1, DDX6, GDI1, EPHA2, NSDHL, LAMB1, EIF3A, ICAM2, PRKAR2B, PERP, GDI2, SLC35B2, TMED10, PI4KA, VNN1, STX12, STT3B, GOLT1B, TNXB, TRIM28, MARS1, VWA5A, SLC16A2, PLIN1, AKR1B1, ARHGAP28, HLA-DMB, BAX, HSPA12A, ATIC, ALAD, RNASE4, MPDU1, BGN, RPL13, PTPRA, MCTS1, RETSAT, MYO1D, AHCY, PRPSAP2, STK4, SERBP1, FLOT2, COBLL1, CHMP1A, OLA1, CDS2, NOP56, PTMA, LCN2, NAMPT, SH3BP4, CLIC3, CDC42, IFIT1, TALDO1, CTSH, SLC19A3, NDRG1, CORO1A, DNAJA1, CNNM4, FKBP8, INHBC, ACTB, COMP, ACAA1, SCRIB, ATP5MK, APOC4, S100A1, VDAC1, ARF6, PRDX6, DNAJA2, PARP1, RAB8A, NDUFS1, BLVRB, COPS2, SNTB2, FLOT1, STOML2, UBXN4, PEPD, SOD1, PARP14, SLC44A4, ITGB1, ATP6V0D1, H2BC9, TMED9, CRABP2, SLC12A7, MEDAG, STAT5A, RIPOR1, CYB5A, PRKRA, PSMC6, IPO5, MTM1, HNRNPA2B1, NCLN, OAF, SNX9, RAB13, MYRF, CTNNA1, CAPRIN1, COL18A1, PITHD1, NRP2, ECHDC1, CLIC2, DSTN, ARCN1, GLOD4, ANXA11, MSRA, STIP1, TGM2, USP14, TMEM176B, EHD4, STX4, RPS7, DOCK11, SNAP29, EIF4A1, SCAMP3, PHEX, GIMAP4, RPN1, GRID2, TMSB4X, EIF3C, RFTN2, TRIM25, GPNMB, GMPS, CARHSP1, DYNC1LI2, NCF1, MB, ADD2, TXN, HNMT, DES, CPM, NQO1, SIGLEC9, NCAPG, CYCS, HPCAL1, UFSP2, FKBP10, MMRN2, HBE1, CD99L2, SLC44A1, ADD3, OSBP, DLG1, RPL10, RAN, EDC4, MGRN1, PABPC1, EHD2, FMNL1, SARS1, SVEP1, SPTA1, CHMP6, OPLAH, KTN1, S100A6, SRI, RPS8, HSPA2, COLGALT1, LMNB1, SLC12A2, PPP1CC, NAPA, IST1, NEDD8, EPB41L3, TM4SF1, TES, HSPA5, UBR4, SURF4, H6PD, VPS4A, YBX1, NARS1, PSMA5, CDC42SE1, PTK7, HNRNPC, CYP20A1, CS, SYS1, CEP164, EPCAM, PSMD1, FASN, LPAR1, RIT1, F9, PDHB, STAT1, PRXL2B, STXBP5, COX6B1, HLA-DMA, CAPS, ALOX5AP, MGLL, DNM1L, LAP3, PPP2R5D, TOR1AIP2, FAF2, ACTR2, CHMP4B, SPART, OTUB1, CLIC6, LYPLA1, PPP2R2A, MME, PSMC5, SOAT1, NECTIN2, BZW2, SEC11C, RAB32, ATP2B1, LGALS9, ENAH, TCIRG1, RAB27A, YWHAB, H3C15, XPO1, HSD17B4, LY75
Column: JEV2-13-e12420-s005.xlsx-Suppl_Table_4-Gene_name

Genes (392): ATP5F1A, MFGE8, DNAJA1, FOLR1, KRAS, CNDP2, CYFIP2, PLXNA1, CD74, PDXK, VAMP3, EIF3F, SEC22B, CD81, STIP1, TSPAN14, RP2, ITGB1, GPRC5B, TM4SF1, DNAJC5, RAP1B, EHD1, CD200, ITGAL, PRKAR2A, ANXA4, CALB2, LIN7C, CLDN1, PDCD6IP, FERMT2, SLC16A1, ESYT1, ATIC, TACSTD2, NECTIN2, RAP2B, NCKAP1, HADHA, ITGB2, DYNC1H1, DDAH2, HLA-DPA1, ABI1, GANAB, TMED10, DERA, LAMP1, GSTO1, SLC2A3, CACNA2D1, NIBAN2, CSE1L, CYRIB, ENG, CCNY, VAT1, TFRC, RPL17, F11R, RAB11B, PLSCR1, GNAI3, RPL23, IPO5, PAFAH1B2, ST13, PODXL, AQP1, WDR1, ITGAM, ARPC3, PFN1, VAPA, SURF4, RAB21, HLA-C, RAP2C, MELTF, NPEPPS, RPL30, MYO1D, ITGB8, SLC44A1, RPS12, CHP1, HLA-DRB5, RPS16, CTNNA2, CBR1, PLCD1, M6PR, TMSB4X, EPB41L3, RNH1, TXNIP, GNB2, PTPRJ, RHOA, RPS13, CCT3, LILRB1, MAPK1, HNRNPA1, WASF2, TMBIM1, RRAS, SLC34A2, SIRPA, SMPDL3B, PGD, STAT3, PLXNB2, PLAUR, DARS1, ITGA5, CD276, PARK7, TMED9, FMNL1, GNAS, ARHGDIA, ATP1B3, RDX, PTGFRN, ARF6, CNP, MEAK7, STX11, RCN1, SLC25A11, REEP5, SLC39A14, LMAN2, FASN, GNG12, ACSL4, CAB39, RAB7A, VAMP8, THY1, TGM1, RRAS2, PSME2, HLA-B, FOLR2, NPTN, PTK7, STXBP3, EMILIN1, PPA1, PRKAR1A, CAPN2, PRDX1, ATP5F1B, CPNE1, GYPA, EFR3A, STX3, DPP4, ADH5, ANXA7, SDCBP, EPB41L2, TM9SF3, MVP, MYO1B, TWF1, TLR2, PROCR, GPRC5A, HPCAL1, CTNND1, GNA13, SLC3A2, RPL4, RER1, FAS, SCARB2, CAPZA2, USP5, RPL18, ARHGAP1, FLOT1, TMEM43, ATP6V1A, RPS7, ATL3, CLIC4, CYBB, PLSCR3, BCAP31, PHB1, GNAI2, IDH2, MLEC, CAPG, CPNE2, SLC1A5, GPRC5C, PFKL, CANX, STOM, COPG1, SLC16A3, CCT8, RPL3, ATP2B1, SRI, PECAM1, PSMD5, AKR1A1, LGALS9, LTA4H, ARHGDIB, TNFAIP2, SAR1A, ANXA8L1, MYO1G, NHERF2, DNM2, MPP1, TSG101, CD59, RTN4, TMT1A, CYBRD1, MYO1C, OSTC, ITGA6, AIDA, PTPRC, ERLIN2, EEF1G, ADGRE5, AP2A1, EPS8L1, YWHAH, SLC28A3, CD68, FLOT2, RAB2A, RAB8B, MRC1, RAC2, LRRN4, BST1, BSG, S100A10, CD82, RPL8, EPB41, PLEKHO2, NIBAN1, CRIP2, EHD4, GRB2, EIF5A, MARCKS, AP2B1, RPS3A, AP2A2, RPS4X, RALA, MYADM, SELENBP1, HLA-DRA, CD9, MACROH2A1, PCMT1, HCK, ILK, CA12, ACTR1A, ANO6, PHB2, GNG2, STEAP4, NDRG1, SSR4, ICAM1, ANXA3, GNA11, CCT4, GNAQ, STX4, CD151, IMMT, JAK1, NT5E, NCSTN, NHERF1, CTNNA1, ALDH3B1, SLC25A6, ATP1A1, RAB5B, CTNNB1, ASPH, S100A16, GNA14, DYNLL1, CD109, ARL6IP5, FCN1, RPSA, VTA1, BAIAP2, SEPTIN7, PICALM, PGLS, MDH1, FAP, TKFC, GIPC1, RPS9, AHCYL1, DSTN, RPL7A, VASP, CAV1, ANXA11, COL6A2, SLC44A2, LYN, NAPA, CLIC5, CD36, BST2, MOGS, GLIPR2, FBN1, PPP1CA, GRHPR, GNAI1, CSTB, RAC1, RPS8, DCTN2, APRT, PDIA3, MUC1, ITGA3, ADAM10, UGGT1, RAB14, ZC3HAV1, RPS26, ARF5, FCGR1A, CAPN1, RAB8A, ATP5PB, CDC42, PGRMC2, EGFR, PDIA4, CYFIP1, FERMT3, RHOG, RPL6, RPL10, OLFM4, RPS11, ATP2B4, RALB, RAB10, CYBA, STK10, PDCD10, RFTN1, STXBP2, AP2M1, SLC2A1, SNAP23, PGM1, ATP1B1, SLC39A8, MYO18A, HSPD1, PPP2R1A, GNB1, PABPC1, PSME1, ADD1, CD99, H3-3A, HLA-DRB3, NACA, SARS1, RPS2
Column: JEV2-13-e12420-s005.xlsx-Suppl_Table_5-Gene_name

Genes (157): CDCP1, MRC1, COX6B1, RPS28, GPD1, HK3, TAGLN, PTPN13, CYB561D2, SERBP1, PRPF19, SMPD3, CEP164, HOMER3, FLVCR2, ROR1, SLC25A24, COLEC12, TENM3, GPSM3, UQCRC1, RNF170, PLIN3, NQO1, EMC1, NAPRT, C3AR1, ABCB6, COLGALT1, FAS, STOML2, ARL1, CXADR, PLEK, MT-CO2, SIGLEC7, HLA-E, ATP5MF, FLRT3, SDHA, EPS15, TRIM47, ITGB4, LAMTOR3, AGFG1, PALM, ATP6V1C1, FUS, PDGFRA, ST14, AGPS, GIMAP1, CNPY2, PTPRE, CDH3, GALE, UQCRFS1, STING1, DLD, ALOX5, NDUFS1, IDH2, LPAR1, MYO1F, STAT2, SEC62, MSR1, NCAM1, WLS, LSP1, SERPINB2, ERLIN1, PTPRS, CADM3, DPM3, GIMAP4, EEF1D, FCGR1A, ACP2, ATP2A3, FCGR2B, ARHGEF7, PLPP1, PALM2AKAP2, LILRB1, ACAP2, HCLS1, PLA2G2A, COPG2, NRP2, PTMS, SLC25A3, CD8A, ANO10, SIGLEC1, APBB1IP, ACAA1, CD68, CD48, SNX18, ROR2, PDIA5, UROD, STX5, APOL2, KCNAB2, HAS1, CD248, TACSTD2, ITGB8, CD3E, SOD2, CHID1, CD300A, RUFY1, LST1, SORT1, PRAF2, NNT, TUBB3, ABI3, GSTK1, MTCH2, SLC39A6, FCGR2A, ATP5PD, RPS15A, SLC43A2, CD180, ATP6AP1, PLOD3, CD37, STAB1, SCP2, RHCE, CD33, OAS3, FKBP15, SLC2A5, C2CD5, FLRT2, PERP, DOCK11, FLII, DLAT, ADD2, GRN, TMEM176B, CNOT1, LILRB2, KDR, RAD23B, VANGL1, PEX11B, MPP7, SLC7A7, MGST3
Column: JEV2-13-e12420-s005.xlsx-Suppl_Table_6-Gene_name

Genes (10): FUT4, FAS, C5AR1, CD14, PTPRC, CD19, CD8A, NCAM1, THY1, CD9
Column: JEV2-13-e12420-s005.xlsx-Suppl_Table_7-Marker

Genes (33): FOLR1, IDH2, LILRB2, CD68, S100A14, C5AR1, TSPAN1, PROCR, STAB1, CLDN3, CALB2, MRC1, LCN2, PLS3, SMIM22, EMILIN1, LRRC25, TACSTD2, FCGR1A, DPP4, PRSS8, ITGB8, CKB, SPINT2, SERPINB2, DCN, CYBB, CDH11, VSIG4, CLDN7, EPCAM, CD84, FAS
Column: JEV2-13-e12420-s005.xlsx-Suppl_Table_8-EV-associated_markers

Paper: PMC10942866
